Source: Rummagene, which extracts columns of genes from supplementary tables. Genes are given as human symbols even where the study used another organism, and not in the table's order.

Genes (405): IFNA17, TP73, FCER1A, GAD1, STK36, MYH13, CD1A, GMPPB, GDF7, OR8K1, PARD3, OR8J1, CSF1R, EPB41L2, SKP1, UBE2E2, ACVR2B, OR10P1, IFNA1, SFN, LEFTY1, OR1A2, GTF2F2, HLA-DMB, ITGA5, PIK3R1, IFNA14, EPO, IQGAP2, OR2B3, UBE2J1, PPP2R2A, OR2J3, DCT, CD80, UBE2I, TAF1L, OR51E2, B3GALT4, SLC33A1, ARHGEF4, FGFR4, PIAS4, PPP2R1A, AKT3, ANAPC7, ANPEP, GP1BA, CD37, OR12D3, OR5AR1, EXOC4, ID3, MAGI3, FZR1, MDM2, IKBKG, CUL7, UGP2, RCHY1, CAPN2, OR13C3, OR8U1, FGF2, OR5M11, ILK, OR2T27, SOS1, HLA-DPA1, MAGI2, OR5AC2, ERBB2, PPP1R12A, TAF1, TRIM32, CD9, ZIC2, CLCA4, OR52B4, AGXT, WNT1, PIAS3, OR10R2, TLR1, IL4I1, OR5F1, UBE3B, PDC, TBPL2, CCL27, RAB23, CCNB1, GLI2, UBE2C, SOS2, OR1J2, DNTT, BRK1, OR2M7, UBE2W, UBE2E1, CFL2, CHRM3, IL2RA, AOX1, OR4C12, WNT5B, LY96, MPI, ADCY9, OR5B17, COL6A2, IFNA21, CDKN2B, PIP4K2B, OR51L1, BCAR1, ST6GALNAC5, HMGCS1, AMDHD2, SMAD7, ARAF, RRAS2, ACADM, ITGA8, OR6C75, ACAA2, CR2, TLR9, RENBP, TSC2, OR4P4, SIAH1, OR2AT4, ITGA4, LEFTY2, CCND3, OR5C1, OR5K1, OR5H6, ST3GAL2, CSNK1G1, GPI, OR6N1, MYL5, SESN3, TLR8, OR6K2, KLHL13, COL1A2, ALDH1B1, PRKACB, OR52E4, ACTG1, OR5AS1, GSN, LEF1, OR3A3, TYRP1, BMP4, OR14C36, ITGA6, ATR, PPAT, POMC, CHEK1, SMAD1, CR1, SSH1, IFNAR1, EXOC3, OR2L3, ITGB6, BCKDHA, OR8S1, CALM2, ASL, AMOTL1, INHBB, HLA-DQA2, GTF2IRD1, OR1E2, FBXW8, ASH1L, WASF1, MYH11, OR1N2, RAB13, DHH, FGFR2, CD40, CTLA4, OR5D18, PTCH2, NAGK, CD34, CALM1, PRKCQ, OR6T1, WNT9A, PRKCH, STEAP3, CRKL, RRM2, OR52N5, CUL4B, PRKCD, UBE2Q1, SESN1, IL5RA, OR13F1, BCKDHB, EDNRB, RBL2, OR13D1, TAF2, OR2A5, BMP8B, OR52K2, LIMK2, ERCC8, OR6Y1, ANAPC4, GLUD1, CASP8, CLDN17, HLA-DOA, FLT4, PPP2CA, SHC3, TOLLIP, OR6C3, ARPC2, OR7A17, ARHGAP35, BCAT1, GNAI2, HK3, ITGA3, ACVR1, DIAPH1, FGF3, E2F5, OR8H2, TJP3, ST6GALNAC3, OR1M1, SSH2, TLR2, CTTN, THBS3, GTF2H4, TLR6, RAPGEF1, SRC, IL5, ITGB5, ALDH5A1, SMAD2, OR5B21, IFNA4, TRIM37, CLDN19, OR10K1, WNT2B, OR4A47, OR2D3, DIAPH3, MYH8, OR52D1, OR5L1, ALDH6A1, ACTN3, UBE3C, FLT1, HLA-DRB4, GTF2H3, ALDH4A1, CYFIP1, OR52W1, OR8G5, RAF1, OR4F6, CREB1, UBE3A, TAB1, IL15, THPO, CD3E, TAF4B, PARD6G, GPT2, GTF2H2, OR52B6, DET1, PARD6B, PIK3R2, OR10H2, OR3A1, OR7G1, ALDH7A1, CYB5R3, OR2B6, CREB3L4, PDGFB, TBP, OR5D13, OR8A1, MAP2K6, RBL1, ST3GAL5, YES1, GCK, HADH, OR1L8, NOG, NANS, OR4Q3, OR10H4, CD5, COL4A4, TLR7, PDGFC, FBXO4, PIK3R3, ACAT1, OR7G2, ITGB1, IL12B, IL10, ITGAV, OR52R1, TNFRSF13B, ARPC4, PDGFRA, OR11A1, PRKCG, GZMB, PPP2R2C, TGFBR2, HLA-DRA, MMUT, OR1J4, NCKAP1, GTF2A1, FGF8, BMPR2, CHIT1, UBE2A, ID2, VEGFB, OR51B4, WNT8B, CHUK, HERC1, VAV3, TAF6, DVL1, OR8D1, GDF6, OR1S1, DDO, GNAS, ASPA, WNT3A, KLHL9, FZD4, CXCR4, COL4A6, E2F4, UBE2R2, OR5A2, PRKCB, CAD, SSH3, VAPA, CASP3, WNT10B, OR2AK2, UBE2E3, IL11RA, OR1J1, SMAD3, CHEK2, OR3A2, CLDN18, PITX2, OR7D2, GNAI1, UBA2, CMAS, KITLG, OR2T10, TP53I3, PXN, SESN2, ITGA2B, GFPT1, ANAPC10, OR52N4, OR4K17, UBE2K, OR2B2, IL12A, COL5A1
Column: MSB-16-e9083-s004.xls-TableEV3-GeneSymbol
Caption: pathways including tight junctions, focal adhesion and actin cytoskeleton (Figs 6A and EV6 and **Table EV3**)  Table EV3  Click here for additional data file

Genes (45): OR4Q3, OR52B6, OR5F1, OR2M7, OR8U1, OR5A2, OR6C3, OR52K2, OR8H2, OR6K2, OR4A47, OR5H6, OR4C12, OR11A1, OR2B3, OR5D13, OR5AS1, OR2T27, OR8S1, OR5C1, OR51B4, OR52N5, OR4F6, OR4K17, OR52D1, OR2AK2, OR8K1, OR5D18, OR6Y1, OR2AT4, OR5B17, OR6C75, OR1S1, OR12D3, OR5L1, OR5H1, OR13C3, OR52B4, OR2A5, OR2L3, OR8J1, OR52E4, OR51L1, OR1M1, OR7A17
Column: MSB-16-e9083-s006.xls-TableEV5-Selected_Olfactory_receptor
Caption: and metastasis. Detailed results for all tested variables and models significance are shown in **[Link]**  Table EV5  Click here for additional data file

Genes (57): OR52N4, OR5AR1, OR8H1, OR6P1, OR12D2, OR1S2, OR8H3, OR5B3, OR51G2, OR4K5, OR6K6, OR52N2, OR5AP2, OR6B1, OR8U3, OR6C3, OR2L3, OR4K15, OR5A1, OR2L8, OR2M2, OR8J3, OR5H14, OR2M5, OR5H15, OR4F15, OR5L2, OR51B2, OR2M3, OR5W2, OR6K3, OR6A2, OR52N1, OR5D3, OR52B2, OR52E2, OR2T7, OR52E8, OR13C4, OR6C1, OR1N1, OR51B6, OR2A42, OR2T27, OR4K3, OR8K5, OR1E1, OR51B5, OR12D1, OR51G1, OR5D16, OR6C74, OR5I1, OR5B2, OR8K3, OR7A10, OR52K1
Column: MSB-16-e9083-s006.xls-TableEV5-Similar_Olfactory_receptor
Caption: and metastasis. Detailed results for all tested variables and models significance are shown in **[Link]**  Table EV5  Click here for additional data file

Paper: PMC7059140
